Gene lists read by software from the paper's tables and supplementary files (Rummagene). Names were converted to human gene symbols, whatever the organism studied; row order is not kept.

Genes (6): NRXN1 CNTNAP2 PDE4B DISC1 NPAS3 APBA2
Column: v1.xml-Table_1-Gene_s_c_d

Paper: PMC3351381
